Paper: PMC4215283
Source: Rummagene, which extracts columns of genes from supplementary tables. Genes are given as human symbols even where the study used another organism, and not in the table's order.

Column: jclinpath-2014-202514.nxml--Gene_frequency_in_ACC
Genes (7): ATM, CDK4, EGFR, NF1, PDGFRB, PIK3CA, PTCH1
